Paper: PMC6880425
Gene lists read by software from the paper's tables and supplementary files (Rummagene). Names were converted to human gene symbols, whatever the organism studied; row order is not kept.

Column: 13059_2019_1848_MOESM9_ESM.xlsx-Sheet1-Symbol
Caption: CancerSCAN probes were designed to enrich the exons of 80 target genes (Additional file **9**)  Additional file 9: Table S8. List of genes (n = 80) and sequencing protocol for CancerSCANTM, detecting cancer-driven variant
Genes (80): SMARCB1, HNF1A, MLH1, ERBB4, ALK, FGFR1, STK11, KRAS, PTCH2, RB1, ATM, RET, AKT3, ROS1, JAK1, NF1, ABL1, AKT2, BRAF, PTPN11, PDGFRB, SMAD4, ARID1B, VHL, SYK, MET, BRCA1, JAK2, CDKN2A, ERBB2, DDR2, TOP1, PTEN, JAK3, AKT1, ITK, HRAS, EZH2, IDH1, EPHB4, GNAQ, GNA11, PIK3CA, IDH2, FBXW7, MPL, BCL2, AURKB, CDH1, ARID2, ATRX, IGF1R, ARID1A, FGFR2, PTCH1, EGFR, ERBB3, PIK3R1, NTRK1, FGFR3, SRC, CSF1R, APC, CDK6, NPM1, MTOR, KDR, CTNNB1, AURKA, GNAS, MDM2, BRCA2, NRAS, TP53, PDGFRA, CDK4, KIT, NOTCH1, SMO, FLT3

Column: 13059_2019_1848_MOESM6_ESM.xlsx-OC_mutation_landscape-gene_sym
Caption: analyzed genomic profiles of EOCs using targeted exome sequencing (Fig. 3a and Additional file **6**)  Additional file 6: Table S5. The genomic profile of gynecologic tumor samples which was identified using CancerSCANTM sequencing and analysis protocol
Genes (12): BRCA1, TP53, RB1, PIK3CA, NF1, ARID1A, BRCA2, FGFR3, FLT3, CDK12, PTEN, KRAS

Column: 13059_2019_1848_MOESM8_ESM.xlsx-Gene_drug_associations_final_20-Gene_sym
Caption: tumors, we evaluated individual drug profiles against single genomic alterations (Fig. 4a, Additional file **8**)  Additional file 8: Table S7. Pharmacogenomic associations identified using integrative analysis of drug sensitivity results (AUC) and genomic alteration. The statistical significance was calculated using Wilcoxon rank sum test
Genes (292): U2AF1, FGFR4, PTPRD, SF3A1, EPHB6, MSH2, CDK6, ETV4, PARP2, FGF7, BRCA2, PAX5, PIK3R2, RET, LRP1B, ASXL1, XPO1, TIPARP, PAK5, RNF43, APOBEC3B, PALB2, MTOR, DOT1L, GSK3B, CTCF, INPP4B, IGF1R, PARP4, PTEN, CDH20, SETD2, RB1, GRIN2A, SUFU, TNFAIP3, AXL, FGF19, U2AF2, SLIT2, PDGFRB, ROBO2, NKX2-1, NTRK1, NCOR1, TNKS2, WT1, NFE2L2, ETV5, IKBKE, KDM5C, MUTYH, ZRSR2, AKT1, NRAS, KDM5A, EPHA3, LTK, ADGRA2, ARID1B, BCOR, CHUK, CDH2, RAF1, ELMO1, CYP17A1, FLT3, SMARCA4, BACH1, FAT3, MAML1, INSR, JUN, STK11, RAD51, TSC1, SPEN, SMAD3, BLM, RPA1, PGR, CSF1R, RAD51D, JAK1, SYK, FANCG, ATM, STAT4, HGF, WWP1, ATR, MEN1, ALK, SF3B1, APC, TET2, KRAS, EZH2, EPHA6, KLHL6, NOTCH4, KDR, ERBB3, TP53, CASP8, DIS3, EYA2, ACVR1B, RICTOR, CDH5, JAK2, SEMA3A, FANCC, PMS2, PRDM1, PDK1, FGFR1, ETV6, ARAF, SMAD2, STAT3, TMPRSS2, TNFRSF14, FGFR3, NTRK2, FANCE, BRAF, SEMA3E, USP9X, ZNF703, RAB35, NOTCH2, CHD4, BRD3, FGF4, TBX3, CBFB, ABL1, BCORL1, BRD4, CHEK1, TSC2, EPHA7, PNRC1, SOX10, HSP90AA1, SOCS1, APOBEC3A, SH2B3, PIK3CG, AMER1, TOP1, ERBB4, EPHB4, MED12, ZNF217, TRRAP, SRC, CDK12, NOTCH1, ERCC2, CDKN2A, FOXL2, GNAS, MAP3K1, LRP6, PIK3R1, PDGFRA, RAD51B, CIC, SMARCB1, CDK8, SMAD4, CRBN, IDH2, CUL4A, RAD52, NSD1, PRKAR1A, KDM6A, EWSR1, CDKN2C, BARD1, MYCN, FGF6, ARID1A, NFKBIA, PTCH2, BRIP1, RAD50, ATRX, EGFR, IRS2, EP300, MLH1, MSH6, CDH1, GNA11, MAP2K4, STAG2, MET, BCL2L2, NPM1, EPHA5, ALOX12B, ERBB2, BRD2, PTCH1, SMO, FGF12, RUNX1, DOCK2, FLT1, ERG, SMARCA1, BAP1, PHLPP2, PARP3, CBL, NF2, PKHD1, CHD2, KIT, ITK, CD79B, CHD1, CARD11, ESR1, CTNNB1, FUBP1, DAXX, MITF, NCOA3, IL7R, NF1, EPHB1, HOXA3, PIK3C3, FGF10, CTNNA1, PRSS8, CHEK2, TNKS, ARID2, MRE11, IGF2R, FGFR2, KLF4, INHBA, ROBO1, ARFRP1, KAT6A, CREBBP, TBX22, KEAP1, GUCY1A2, CCN6, NOTCH3, FANCM, MPL, BRCA1, PRPF40B, PLCG1, GATA2, FANCD2, ABL2, TSHR, MAP3K13, BTK, TRAF7, DNMT1, AXIN1, AURKB, BCR, CUL4B, JAK3, ROS1, PPP2R1A, MYD88, SETBP1, CDX2, MDM2, FANCI, PARP1, NTRK3, FANCL, TGFBR2, CYLD, FLT4, PIK3CA, FANCA, SPOP
